Paper: PMC9850088 (part 2 of 3)
Source: Rummagene, which extracts columns of genes from supplementary tables. Genes are given as human symbols even where the study used another organism, and not in the table's order.

Column: DataSheet9.XLSX-Total_opposite_dir_mouse_human-Human_gene_ID
Caption: Click here for additional data file
Genes (488): MAB21L3, CELF3, ABCB11, RNF125, KRABD3, LIPG, SFXN3, TMEM38B, GSTM2, KSR2, PRKAR1B, ALDH4A1, CLEC14A, F13A1, TCAF2, SHISA2, HMOX1, TAT, PRPH, SAMD5, MIDEAS, SORCS3, SAMD12, SOSTDC1, IL23R, KCNC1, NUGGC, PM20D1, KCNJ12, PDZK1IP1, CLOCK, KRCC1, CBX2, EFR3B, PLCXD2, TENT5C, SPTBN4, ZNF512B, CDX2, MCC, DBI, TMEM64, SPDEF, GCNT4, SLC51B, SGK2, WWC2, NDRG1, KIF5C, FUCA1, SLC51A, PPM1L, B4GALNT2, SLC35D1, PAQR8, KYAT1, SLCO4C1, HPN, SYP, SARM1, FCHSD2, CCN3, SYT4, CAVIN4, PIK3R3, GGT7, ASPG, ACSBG1, PCDH18, SLC35D2, SYT17, PPP1R26, MT3, HTR7, CFL1, EIF4EBP1, CFD, SCG3, DPY19L3, ABCD3, PTP4A1, RGCC, JAKMIP1, LRRN2, SLC13A3, ST14, PTPRD, PKP1, CDK5R2, RMDN3, RASD2, RBP4, SERINC2, SFMBT2, ATXN1, SSH2, TMEM63C, AGPAT2, SPPL2A, SIDT1, SLC17A4, MAP2K1, GLIPR2, HEBP1, CDC42BPA, UGT1A1, ASPRV1, PEBP1, TMEFF2, PLA2G15, DLGAP1, HOXD8, TNFRSF17, SDCBP2, HOXB5, PRODH, FOXD2, OGDHL, SYT1, RDX, ASB4, E2F3, AP1S3, EMP1, CPE, KCNG3, PRKG2, CAMK2B, SPIRE2, LAMA1, ACSF2, EYA2, CNTN3, CACNA1D, ANKRD29, MVP, PHOX2B, RETNLB, RNF128, CCNI, PDE7A, TMEM212, GARNL3, TRIM10, NRXN2, TPH1, GAB2, SCCPDH, NRXN1, TMCC3, FABP5, LGI4, PCSK1N, C9orf85, CFAP20DC, C6, CAMK2N1, ZDHHC13, SLC5A1, HOXB7, NCKAP5, PTPRU, ZNF618, BDKRB1, PDK1, SCT, PAMR1, SATB1, PMP22, FAM229B, ACE2, MAP3K5, DLG2, CHST10, IGF2BP2, ANXA9, STXBP1, TNS4, SCARB2, KIF1A, PGAP1, ADSS1, SST, TM2D2, TMEM252, GJB4, ABCA5, GLUL, PADI2, MAPK8IP2, MGAT4B, PRR5L, ACACB, SSBP2, CD177, PAPSS1, RIMKLA, GUCA2B, RHOV, CLDN15, SYT13, PRSS16, MYO1C, SLC9A4, LPIN2, TCP11L1, ARHGAP36, KIAA0513, ACP5, TBC1D19, FOXQ1, PTPRN2, ELAPOR1, HID1, SUSD1, SLC9A1, IFT57, VWA5B1, HYCC1, PKIB, LGALS3BP, PNLIPRP2, GALNT12, GPAT3, GLT1D1, XRN1, FMN2, TNFRSF21, KBTBD11, TMIGD1, GCA, TM4SF20, DPP6, THBS1, ERICH5, SLC3A1, SLC38A4, NEDD4L, MVB12B, MT2A, DMTN, ATG7, MME, CSRP2, ITIH5, PRKAB1, GPR37L1, SORBS3, SVOP, LPCAT4, VAV2, MAB21L1, ITPKA, SPAG16, ADAM15, CERK, AMBP, CASR, NEU3, NLRP1, CLSTN2, NECTIN4, EIF4E3, ADGRL2, KRT17, SH3BGRL2, CATSPERG, NTRK2, SACK1F, NCEH1, LGMN, RNF157, FZD1, FRK, TMEM238L, ABCC8, CRABP1, DAGLB, RASGEF1B, DEPDC7, NARS1, DDB2, SLC6A20, HOXD3, ISX, GRM7, GFOD2, ASIC2, EIF4G3, TMT1B, PMVK, SEPTIN11, ALDH18A1, ABHD15, ASTN2, HMGCL, RGS9, TAGAP, IL15, NAGS, PRAP1, ASPN, RUNDC3A, PTPRN, SNAP25, MBD1, GCG, PPARG, SLC39A14, CHGB, CHRNA3, TMEM200A, SCN9A, MID1IP1, COQ10A, CSMD1, RIMBP2, REN, MAPRE3, RNF180, PPCS, SCG2, CERS5, EEPD1, ACOX2, MARCHF4, SMC6, FABP2, SNX7, SNX30, GRAMD2B, ATOSB, CCDC9B, SMPDL3B, KIAA0040, FAM162A, TINAGL1, AMN, PTK6, GSTK1, DHRS3, MCL1, NFE2L3, ACP3, PCDH10, MINAR1, GABRB3, LMTK1, FMO1, LGALS2, EGFR, AHNAK2, ROCK2, PRDX5, CBLN3, UPK1B, APOBR, RTN4, DRC9, THSD4, PPA1, CPNE2, GDPD2, OXCT1, MEST, SLC13A2, PTPRH, CWH43, BMPER, CA12, FADS2, SLC38A9, TMEM184C, SEMA6D, HMGCS2, BHLHE40, ZMAT4, SPHKAP, CAMSAP2, NIPAL4, SYTL1, TLE2, OTUD7B, CHAT, BKGD, SPTBN2, USP28, PLEKHM3, GRIN2B, SNX32, LDLRAD3, GMPR, CSPG5, CHGA, ZSCAN18, SLC2A10, KCNIP1, ETV4, CAMKK2, SUOX, MMP28, MUC3A, ZNF703, PDE9A, ILDR1, SPTSSB, PCSK2, DSC2, SLC40A1, TMEM176A, ASAP3, IQGAP2, CYP4F3, C4BPA, RAP2A, GCNT2, PFN2, ITGA8, PTPN13, PLEKHG4, TSPAN33, TMPRSS13, NDST4, HDIP1, ANGPTL2, PRPSAP1, UGT8, MGLL, RAB6B, CNGA3, GRIK2, CD160, MATN2, SPON1, CNTNAP2, PDK4, NR1H4, DDAH1, ZNF423, ATP2B2, HCN4, ASGR1, GPHRB, IL1R2, DISP2, KCTD12, APPL1, EFNA5, MAML2, NAPG, PIRT, TRIM16, PIWIL2, PLP1, KALRN, MGAT4C, ACLY, LTK, UNC119, DNAH5, EPS8, PRDM15, CLIP2, SERPINA10, AKR1B10, ZNF697, TSPAN6, ARSK, ARHGEF40, RAB9B, RNF144A, CCDC12, XKR9, MSI1, IGSF21, INPP4B, DNAH6, CBLN2, CTNNA2, ERMP1, RASSF9, MOGAT2, ABHD6, SLC39A4, AKR1B1, GUCA2A, VAV3, PCSK5

Column: DataSheet9.XLSX-Total_opposite_dir_mouse_human-symbol_x
Caption: Click here for additional data file
Genes (488): CDK5R2, PDK1, NAPG, KRCC1, AKR1B1, SLC9A4, ADAM15, TAGAP, ATOSB, GLIPR2, PDK4, ARHGEF40, ATP2B2, TMT1B, ANXA9, ARSK, RNF180, SIDT1, PKIB, TNFRSF21, MBD1, HID1, ASPRV1, JAKMIP1, SERPINA10, CHST10, SLC35D1, CNTN3, LTK, CTNNA2, SLC13A3, GSTK1, RHOV, SCCPDH, AGPAT2, IL1R2, FUCA1, ROCK2, NCKAP5, LDLRAD3, GCNT4, SLC38A4, DDB2, KRABD3, CAMK2B, ATG7, MAPRE3, EIF4EBP1, VWA5B1, EGFR, TPH1, CCNI, DPP6, FOXQ1, NARS1, CD177, C4BPA, STXBP1, FOXD2, CFL1, IGF2BP2, HOXD3, OGDHL, DPY19L3, DLGAP1, CWH43, CNGA3, F13A1, PM20D1, SLC40A1, IL15, CHN2, ALDH18A1, SCN9A, TMEM63C, OTUD7B, MT3, RTN4, MID1IP1, PPM1L, FABP2, KCNIP1, MEST, GCNT2, PMVK, SLC13A2, AMBP, BHLHE40, THSD4, CBX2, KSR2, REN, RNF144A, HDIP1, E2F3, LMTK1, NCEH1, SSH2, LGALS2, SEMA6D, KYAT1, ACE2, CAMSAP2, CDX2, FABP5, CLDN15, PDE7A, NDST4, ERMP1, PAQR8, CHGB, CRABP1, DEPDC7, SLC39A4, EMP1, MCC, ASPN, NECTIN4, KCTD12, SPON1, RNF125, PAPSS1, SLC3A1, PTPRD, PNLIPRP2, XRN1, TMEM238L, PRPSAP1, APPL1, GRM7, ASB4, SFMBT2, C6, TMEM184C, PRDM15, EFNA5, CERK, CNTNAP2, PGAP1, SNX30, NRXN2, CHAT, GRIK2, SARM1, DLG2, EPS8, PKP1, KIAA0040, CPE, TBC1D19, COQ10A, CLIP2, HOXD8, NLRP1, VAV2, ABCB11, ASGR1, USP28, PRKG2, PCDH18, LGI4, PHOX2B, BMPER, MARCHF4, THBS1, PTPRU, IQGAP2, SPIRE2, KCNG3, ANKRD29, MT2A, LPCAT4, CLSTN2, GARNL3, CSMD1, TENT5C, PRAP1, PTK6, PEBP1, ASIC2, GRAMD2B, CASR, DRC9, PMP22, CCDC9B, GFOD2, HOXB5, TINAGL1, ZNF512B, PIK3R3, TRIM16, SUOX, DNAH5, SMPDL3B, ABHD6, SPHKAP, ABCC8, SUSD1, ACP3, PLEKHG4, GUCA2B, PLA2G15, SLC39A14, SCT, FAM229B, CACNA1D, PCSK2, PCSK1N, LGMN, RASSF9, SNAP25, ARHGAP36, RAB6B, SGK2, GMPR, TAT, ACACB, MUC3A, KIF5C, UGT8, MAPK8IP2, CAMK2N1, RASD2, GUCA2A, HPN, ITIH5, ACSF2, EIF4E3, UPK1B, BDKRB1, PADI2, RGS9, RDX, SLC6A20, TNFRSF17, B4GALNT2, HMGCL, TM2D2, NR1H4, PRDX5, PCSK5, TMEM38B, DSC2, FAM162A, CDC42BPA, SSBP2, CAMKK2, TMEM212, GLT1D1, TRIM10, MIDEAS, PLCXD2, TLE2, CELF3, ETV4, GLUL, SPAG16, MAML2, EFR3B, HEBP1, TMEM64, SAMD12, ABCA5, RNF157, INPP4B, GCG, PLP1, ZMAT4, LPIN2, SYT13, SCG3, PTPRN, PPCS, PIRT, DBI, KALRN, GJB4, NTRK2, ADSS1, PFN2, UGT1A1, PTPRH, FRK, ITGA8, SMC6, GCA, SORBS3, NFE2L3, LIPG, LAMA1, PPARG, SCG2, TMEFF2, IGSF21, RBP4, WWC2, ZNF423, MCL1, ACOX2, KCNJ12, SH3BGRL2, CSPG5, BKGD, UNC119, SNX32, SYP, MAP3K5, CBLN3, SST, SYTL1, CFD, TM4SF20, FZD1, MGAT4C, MINAR1, SNX7, KCNC1, LGALS3BP, MAB21L1, TCAF2, ASPG, PTPRN2, SLCO4C1, HYCC1, RUNDC3A, HMOX1, FMN2, HTR7, TCP11L1, RAB9B, ANGPTL2, ABHD15, ALDH4A1, NAGS, GPR37L1, TMPRSS13, MOGAT2, CFAP20DC, HMGCS2, GABRB3, ST14, PIWIL2, NIPAL4, GSTM2, ASTN2, ACLY, MAP2K1, SLC17A4, IFT57, SLC9A1, IL23R, KIAA0513, SVOP, TNS4, MSI1, PRKAR1B, MVP, TMEM252, ISX, SAMD5, GALNT12, SLC2A10, SYT17, SLC35D2, CBLN2, SFXN3, SYT1, EIF4G3, EYA2, CPNE2, ZSCAN18, TMEM176A, PTPN13, CD160, CATSPERG, NDRG1, MYO1C, AKR1B10, C9orf85, APOBR, DISP2, CERS5, DAGLB, RMDN3, PPA1, AP1S3, CHGA, ABCD3, MGLL, DHRS3, HCN4, FCHSD2, SLC51A, SACK1F, MMP28, ACP5, MATN2, PPP1R26, ELAPOR1, CYP4F3, PDE9A, TMIGD1, RASGEF1B, SPTBN2, CAVIN4, PRPH, ASAP3, RIMKLA, OXCT1, GRIN2B, SPTSSB, CSRP2, TMEM200A, RIMBP2, MME, CLOCK, SORCS3, ILDR1, GDPD2, PAMR1, LRRN2, SEPTIN11, XKR9, PTP4A1, DMTN, SPTBN4, SLC5A1, PCDH10, FMO1, TSPAN6, CA12, EEPD1, ACSBG1, AMN, PRKAB1, ADGRL2, KBTBD11, TSPAN33, RGCC, NUGGC, NEDD4L, ZNF697, SYT4, ITPKA, SATB1, CHRNA3, SERINC2, KIF1A, CCDC12, HOXB7, PRSS16, SCARB2, NEU3, SPDEF, GAB2, DNAH6, SLC51B, RETNLB, PLEKHM3, SLC38A9, NRXN1, SHISA2, GPHRB, ZNF618, ATXN1, GGT7, GPAT3, SPPL2A, ZDHHC13, PRR5L, CCN3, AHNAK2, CLEC14A, PDZK1IP1, RNF128, MGAT4B, MAB21L3, RAP2A, TMCC3, ZNF703, VAV3, SOSTDC1, SDCBP2, ERICH5, FADS2, MVB12B, DDAH1, KRT17

Column: DataSheet10.XLSX-Total_same_dir_mouse_human-Human_gene_ID; DataSheet10.XLSX-Total_same_dir_mouse_human-symbol_x
Caption: Click here for additional data file
Genes (157): GCA, PYGL, MMP25, TRIB1, S100A6, S100A11, ANKRD33B, ARHGAP24, C1RL, CEBPD, IL4R, TMEM120A, CHP1, F5, QSOX1, IKZF2, SLC40A1, MSRB1, CLEC4E, IL1R2, ITGAM, GSR, CPNE2, TIMP2, ARRB2, MVP, FOSL2, PLAUR, LTBR, MARCKS, GNB2, DHRS7, PLP2, APP, CFP, TPCN2, SLC16A3, SOCS3, G6PD, RAB31, NFAM1, JAK3, CKAP4, OSM, RIPOR2, FES, RAB6B, CPD, THEMIS2, NT5C2, MEFV, CD177, SORT1, TLN1, LGALS3, PLIN4, WBP1L, VASP, ALOX5AP, ST3GAL4, GPAT3, MEGF9, ZYX, S100A8, FPR2, FBXL5, ARG2, PELI2, TNFAIP6, PROK2, PADI4, FLOT2, MCEMP1, POR, ARID3A, SQOR, GLIPR2, SELPLG, EIF1, MAP3K3, ADGRG3, CSF2RA, AMPD3, HDAC4, SEMA4A, ANXA11, CRISPLD2, PLIN5, TCN2, C19orf38, BMX, PPP1R3D, NLRP12, SPI1, TBKBP1, LASP1, GAB2, SLC11A1, CEP43, CYSTM1, RASGRP4, MSN, MAP2K3, TYROBP, GRN, PTPN1, PBX1, LCN2, IL17RA, LRG1, NDST1, TXN, R3HDM4, KLF5, TLR2, STAT3, KLHL2, APOBR, ABCA13, CAPN1, TMEM38A, ACTN1, TRPM2, ARMC7, S100A9, ETS2, ENSA, GPR27, RNF149, RAD23A, MFSD2B, PXN, PPP1R3B, TLR5, MGAM, PFKFB4, RASSF3, CD44, PNPLA1, PGD, TLR4, PKM, MYD88, CTDSP1, WDFY3, TACSTD2, MCTP2, DGAT2, HK3, MMP8, CCPG1, SLC22A15, SGMS2, SIPA1L2, PLOD1, HP, GPR174

Column: DataSheet8.XLSX-Blood-id
Caption: Click here for additional data file
Genes (1850): ATP1B2, LTB4R, JUNB, COPS7A, MTSS1, GSPT1, TRMT11, TRAF1, METTL3, PRMT5, NARF, NETO2, ATF7, TUBA4A, ARCN1, PRDX6, MCPH1, USP9X, NKTR, GRK6, KPNB1, TSPO2, MAPKBP1, MVP, METTL14, TTC17, SECTM1, DDX31, PPP1R3B, LHFPL2, TOR1AIP2, TUBA1A, PLXNC1, CAPG, ZNF765, OPLAH, NUMA1, ZYX, THOC2, RAD54L2, SZT2, KLHDC8A, PLAUR, SORT1, GBGT1, SLC6A8, CAPN5, PLEKHF2, MARVELD1, TYROBP, UAP1L1, SLC12A9, KAT2A, ZFAND6, VAPA, TNPO3, SIRPA, NR1H2, S1PR4, NUP107, IDH3B, GRAMD1A, HCFC2, KIF1C, PRDX5, NME6, VAT1, TRAPPC1, FMO4, ANKMY1, FOXO3, JMJD6, ADAM9, TACC3, MSRB1, CACNA1E, TPCN2, CRY1, GNAI3, HECA, XCL2, MYL9, H2BC21, TGFBR3, ZNF615, SPTA1, PSMA7, ATP5PF, DPP7, CD93, DCP1A, BSG, NOG, SERPINF2, ZNF566, PPP4R2, ANPEP, MFSD8, UBXN1, TRERF1, DCAF6, ZNF382, LTN1, GTF2A2, PADI4, TMCC3, EHD2, ATF6, TK1, RGS19, EXOSC10, ZDHHC3, RAB5A, KIAA0040, SLC4A1, LCK, CTDSPL, RAB33B, EXOC6, IL1R1, STX10, GRN, PPM1M, TPM1, ENPP5, SOCS3, UQCRH, ATP5F1E, LRRC1, ST6GALNAC3, MRPL21, VPS50, KLRG1, ACTG1, PTOV1, ZNF420, MGAM, ERMP1, BNIP3L, TULP3, CHCHD2, C1orf174, NAIP, XNDC1N, EMC8, TAS2R5, PHC2, CCPG1, HADHB, HDAC9, GSTO1, RTKN, DISP1, PIM3, ZNF654, TRMT2B, MCEMP1, IFIT1, PPP1R3D, FNBP4, CARHSP1, KLRC1, BCL2L13, AGPAT2, GTPBP8, TSPYL2, IFFO2, MARK2, KCMF1, AFF2, SFI1, ITGA2B, MTPN, CBLB, PXK, DAZAP2, USF2, PATL1, ARHGAP29, CRISPLD2, RPS2, TRMT61B, ATP9A, LATS2, DUSP3, TRAT1, ALOX5AP, COX5B, TFAM, ZNF514, SMC2, APP, THOC7, ATP6V1G1, ASAP1, TNFAIP6, INTS6L, SERPINB1, ATOSB, DCAF5, NAF1, ATP2C2, TRIM24, SELENOT, ZNF555, NBAS, PPP4R3A, CEP290, TNIP1, SLC24A3, ARPC1B, RAB6A, GDF15, ZNF808, EMID1, FADD, GNB1, MAP3K3, RHCE, PLEKHA1, DCTN4, GCA, CKAP4, ARRB2, ZNF211, LSP1, GNG5, NHLRC3, TRIQK, ZNF525, ARID1B, CDC37L1, FCMR, PSMD9, GM2A, QSOX1, KLRF1, ANKAR, TRIOBP, ENO1, ATP6V0D1, BICD2, ADAMTS2, P2RY10, DOCK2, TYW1, MRE11, RANBP9, CDKN3, ADAM19, CAMKK2, MARCKS, OTUD6B, CPNE2, EDNRB, ADM, NR4A1, LHX4, TALDO1, PLEKHA3, HS2ST1, CCDC191, SPTLC2, GALNT14, NBPF11, SLC35D1, PXN, BPI, GPAA1, PDIA6, STAU1, CANT1, JTB, PTBP2, MMP8, RABL2B, GPX1, LGALS3, CFP, RXRA, IFRD2, MZB1, MAPRE1, GJB6, PPP3CC, MYBL1, FDFT1, LCN2, MBIP, XPO1, NTAQ1, HPCAL1, C1RL, ZNF621, PTCD2, PTX3, GPAT3, SPPL2A, SLC35A2, VTI1B, L3MBTL1, ZRSR2, CISD2, TGFB1I1, SP3, SQOR, BUB1, DOK4, LMO2, CR1, NLRP12, MAP2K1, ARNT, EIF1B, MAPK3, PPP1CB, AREL1, TEAD3, PPIA, RFX1, SNF8, EAF1, LAMTOR2, DOHH, CCNA1, KIAA0825, SERINC2, DYNLRB1, CRISP2, LRRN1, FAM110A, TAF8, ETS2, IRF2BPL, BIRC6, IRS2, ZNF507, MS4A6A, TDP2, AMPD3, VIPR2, TOP2B, AKT3, CLIP1, NIBAN2, SIRT7, HEATR1, MPHOSPH8, CAB39, LRP3, ZNF789, SLC38A10, EBAG9, LTAP1, ICAM4, ROM1, DENND1A, BIN1, SLC38A5, LARS1, TP53BP2, USB1, TOLLIP, STX6, TBCCD1, CR1L, HPD, ZNF714, TUBB4B, TIMP1, SNX11, OAS2, TMEM158, ACAD11, FCGR2A, SPINT2, PLP2, B9D2, ITGAM, WFDC1, SPATA2L, HSPA5, AHNAK, EHD1, GPER1, DBNL, PRRG4, TRIM8, PGK1, MAX, KDM6A, GPR146, EGFL7, API5, TIGD1, CDKN2D, RASA4B, HEBP2, RBM4B, SLC9D1, OLR1, VIPAS39, ANAPC15, CRISP3, RBMXL1, CMTM3, ACTR1A, NTSR1, TNIP2, ZNF766, HTRA1, DMTF1, RABEP1, TSG101, FOSL2, NLK, HBQ1, AGO4, FAM24B, SPI1, SP2, ZDHHC21, CD47, SLC46A1, CD63, KDM4C, ELOVL3, RBM19, GRB10, TRIB1, SPR, SLC1A3, OAZ1, CBX4, ELL2, KLF1, ALDH3B1, GPR84, FTL, UBTD1, LYL1, NME4, GDI2, TMTC3, ATOX1, SSR4, PFKFB2, LRG1, KEL, ANKRD9, DDX18, PICALM, EIF4EBP3, ZNF217, MROH6, GPR174, DPM1, CYBC1, CD276, PELI2, CCDC14, SH3BGRL3, IMPDH1, MSRB2, SHLD2, PLPPR2, FTH1, MTMR3, NR2E1, PELO, RPS6KA4, MSL3, ARF3, CHML, GLOD4, MCFD2, SP140L, DHTKD1, ATP6AP1, RHAG, E2F3, ZNF19, ZNF331, SUMO3, ACKR1, CSF2RA, MAFG, GYPC, IFNG, CD1D, INHBA, NANS, FKBP2, FAH, PKM, S100A11, DAP, VCF1, COL9A3, CYSLTR1, S100A8, SH3BP5L, RNF141, TTC21B, BRI3, CGAS, ARID3A, WHRN, SH3RF3, WDR75, SRXN1, RNF11, SUPT7L, SLC12A6, KLF5, ARHGDIB, ORAI2, CYBA, ST3GAL2, TOP1, TTC31, CORO1A, MND1, TRIM58, CSK, PRRT4, PNPLA1, MRFAP1, YPEL1, MMP9, HOMER3, ZNF600, DCAF12, DTWD1, RNH1, PTCD3, CIDEB, BRK1, PRPF39, CYSTM1, PBX1, HSD17B12, H2BC7, CYP1B1, TCF12, ZRANB1, NPLOC4, SAFB2, KLHL18, RAB3D, AUTS2, ITGB4, THEMIS2, DNAJC5, PDE12, ELANE, GADD45B, GLUD1, IFT56, PURA, FAM204A, PFKFB3, ISY1, PPP4C, TMOD1, NFKB1, ANLN, EPB42, LUC7L3, CA1, TSC22D4, ULK3, LASP1, CD163, SCFD1, ZNF354B, PPP6R1, ANOS1, RAB7A, PDLIM1, HMGB2, RAI2, CDC42BPA, TARDBP, TBC1D8, FES, DENND2D, ZFP28, PDZD8, INHBB, PEX1, RAD23A, STK39, SFT2D3, POM121, UPF1, PLBD1, OSER1, KCTD12, VBP1, NUBPL, ELOB, PYCARD, DRAM1, UBXN4, SKA3, TYSND1, JAK1, SIDT1, NATD1, GSR, EXOC3, OLFM4, PCMT1, FASTKD3, RIOK3, SLC25A16, TRIM25, PPP6C, GMPR, DNAJB11, IGSF8, CDC34, WDR36, C6orf120, KCTD9, NR6A1, FOXM1, MYO7A, ADGRA3, TMEM59, ADAP1, OTUD5, UTS2R, KREMEN1, RCBTB2, YBX3, CLEC2D, IFT20, GOLGA4, PTPN1, ANO6, CCDC159, ASB8, TLR5, DNAJB12, SIPA1L2, DHRS7B, ZNF404, TBC1D19, CD151, CTSZ, MLLT1, RAB31, SIRT6, EID2B, NDST1, ZNF496, RAB5C, CWF19L2, OFD1, CRLF3, ARHGEF19, DLGAP5, HLCS, TMEM129, LIMD1, USP48, GALT, PAXX, ARL3, ATP10A, RPIA, FKBP5, CTSD, TTLL12, SH2D1A, SAMD14, RETREG2, PNN, SLC22A15, BMX, FAM53C, ARL11, UBE2D3, TP53I13, LTBR, CST7, CCNL2, KLHL2, LOC102724594, UCP2, CITED4, TPRG1, CEP250, SUCNR1, AFF4, VSIR, GNAQ, R3HDM4, COX6B2, MAPKAPK3, TUBB2A, VSIG4, EEF2, TMEM121B, SMS, MAOB, GNS, CRYGS, ATP6V0B, RAP1GAP, ATP6V1D, MARK4, DNAJB6, SELL, MFSD2B, DGCR2, UBE2M, ALAS2, PRMT7, SEPTIN1, PACSIN2, UBA52, OSBPL3, PPIL2, H2BC11, ALAD, ZNF783, GATAD1, TAPT1, GMCL1, MTFR1, PYGL, NAMPT, SELENBP1, GLYCTK, TMEM127, WIPI1, UBL3, SNRPB, PECR, LSG1, MSN, SUCLG1, SH3KBP1, MRPL53, CDS2, PDGFC, ZSCAN12, PEAK3, ISY1-RAB43, CEP126, C1GALT1C1, PSTPIP1, HSP90AA1, CEP85L, PAQR3, NSUN7, FLII, IFI44L, SRSF11, FAT4, B3GALT9, TBC1D32, RAB3IL1, LAPTM5, COX11, RAB20, PTPRB, RAD21, NDUFA1, UBXN2B, ABI1, SLC37A3, ZXDB, AGTRAP, MIS12, ADAMTS3, BRD9, DUSP22, ENGASE, ASMTL, NEDD4L, UROD, ANO9, JAK3, HAGH, PARP12, HIPK1, PGLYRP1, PGF, PTRHD1, ZNF467, GON4L, DYSF, HUS1, SEPHS2, VEPH1, CFLAR, BTBD10, WDR13, ANXA11, CDADC1, ARPC5, MACIR, PCGF3, DDA1, NCBP3, STAT3, NT5C2, PGM1, TTC3, RCCD1, PGRMC1, IL18R1, ZBTB14, LHFPL6, DVL2, MAP2K3, LRPAP1, ZDHHC11, SRP68, MAP3K4, RAD23B, CARD16, HEBP1, SRRD, UBAP1, FLOT2, RNF139, FRYL, C9orf85, KMT2A, F13A1, PLIN4, DYRK3, NBR1, GBE1, SYTL2, DOK3, TFB1M, KIZ, CHFR, ARHGEF37, LAMTOR1, CPD, CFL1, MKNK1, TRPM2, ORM1, ZNF337, STK24, VEGFC, ZNF841, ASAH1, ERICH1, RHOA, WAS, ELOVL5, CRYL1, HIP1R, GNB2, COQ10B, SCYL1, GUCD1, OSM, UBE2J1, LEPROT, FPR2, ORC2, KIFC2, NSUN2, SLC39A1, STON1, SLC39A4, MAPKAPK5, SIK2, LCMT1, CHMP4B, HCFC1R1, GALNT3, FBXL4, ARPC2, C2orf68, RYBP, JSRP1, TBP, IL40, WSB2, EIF6, STAT5B, SRGN, SAP18, HIPK2, KIF4A, MFSD11, CLTCL1, TESK2, SGIP1, ZNF549, DMXL1, RRAGA, PLD3, MMP25, BCL2L1, SDR39U1, FBRS, SPTB, BTN3A3, ADORA2B, CALM3, OSBPL1A, GCLM, PIGQ, FKBP15, RUFY1, PSMD13, NT5DC1, B3GNT2, UBB, FKBP1A, OGFR, RAB6B, ATP10D, GDE1, FOXO4, TPPP3, HPGD, USP18, THOC5, TLR2, ERGIC3, NCOA2, ZFP30, LBR, EIF2AK1, ETHE1, NSD1, RDH10, CCNJL, HSPB1, UBE2R2, KIF22, STK16, PRELID1, RIPOR3, UQCR11, SIRPD, ZNF248, CSTB, SMARCD3, DTHD1, CCR5, TOR1A, INPP5B, PHTF1, GLIPR2, LIMK1, COPE, TPST2, TREML2, FBXW5, KPNA4, PFKFB4, MED16, CLN8, ABCB6, PMS1, PRPF4, METTL6, PSAP, RAB32, CLPB, KRTAP10-6, SMIM29, RPL18, UBE2S, LDHA, ITFG1, AZIN1, GYPA, TBXAS1, KCNE1, RTN4, ALDH1B1, P3H1, F5, GMFG, STK25, ZNF552, TRMU, KLHL3, GNA13, EIF4EBP1, TBC1D10B, ZNF800, BLCAP, CNOT10, ZBTB25, PCOLCE2, CTBS, PATL2, UIMC1, JUND, RAB19, PHF14, CEP83, CNOT3, TRAF5, HOXA9, ACTN1, CENPC, PINK1, HERC5, YWHAG, GPSM3, AP4S1, GAB2, SNCA, GNG10, GTF3C1, GLRX5, CNN2, ARAP2, TPP2, BCL2L11, NFE2, CMTM6, CA4, ZFAND5, NSMF, CD24, CBX6, ABCA13, ZNRF1, RNF149, GAA, AGAP4, SLC2A3, THUMPD1, PHAF1, GPR160, CDK10, CIC, BEX1, TRABD, NBPF20, ZNF281, USF3, HELQ, KLHL9, IL4R, RHOG, ARHGAP24, IL6R, AUNIP, XAF1, NPTN, ANXA3, FBXO30, NEK8, ITGA8, IRAK3, DNAJC4, WBP1L, ZNF415, CEP152, NUMB, RASGRP4, TTC32, CEP43, RINT1, TTC14, PCNX1, H2BC4, FAM151B, HERPUD1, SGMS2, VNN1, ATP5MJ, ZDHHC12, NPAT, RPL12, DEFA4, PPP2R1A, UVRAG, NDEL1, H2BC12L, MCTP2, LIMA1, TRIP13, BAK1, SEMA4B, GET4, ACAA1, CHPT1, EMC3, TENT5C, PPM1A, LAMTOR5, SMIM26, SRGAP1, TRIM41, NFAM1, POMGNT2, ZBED11, CRTC2, ZNF589, SERPINB10, VAPB, BRPF1, BCL3, YIPF4, ZNF83, CDKN1B, REPS1, RNF26, ARHGEF9, AGTPBP1, DHRS13, HMBS, CCDC28A, ZIK1, ICE1, SETDB2, CRK, EPAS1, RAB5B, SHKBP1, ZNF592, MARCHF2, SIPA1, ZNF91, SRSF5, MTX1, UBR2, ZNF136, SEC14L5, FCRL3, PLEKHM3, MPO, SPOUT1, GPR27, PTK2B, ZNF773, ZNF84, C5orf15, ZNF442, NEK2, FAM89B, CYB5R1, ECE1, SAMSN1, ATP5F1C, FNIP1, ZNF550, TMEM60, IFT88, INSC, GSN, SRPK1, DNAJC25-GNG10, ST3GAL4, TPM4, PLOD1, TMEM63B, TTYH3, TCN1, HAUS3, FGFR1OP2, RIPOR2, OAS3, TP53BP1, ACTB, SEMA4A, POLR3B, POGZ, ELP4, AP2S1, EIF4EBP2, REEP5, MACROH2A1, MOSPD3, YDJC, APOBR, ARG1, RNF144B, GRHPR, H6PD, RBP7, TMEM170B, MEMO1, TMEM11, SMG6, EIF1, PPP1CC, IKZF2, MAP3K20, SKAP2, MEGF9, RAB4A, POR, MYO9A, CIITA, FIS1, TMC8, PIM1, TMEM165, GLE1, IMPA1, RETN, SNX1, LGALS4, FSCN1, FKBP8, ZNF3, IL1R2, TXK, RANBP3, CEBPE, PMF1-BGLAP, TLR4, JCHAIN, H2AC11, TSPO, IMPA2, TRAF3IP3, CYP4F3, CYB5D2, CHMP2A, SKAP1, KIF21A, ZFP36L1, IFITM2, GCAT, ASPH, CHORDC1, CCNI, TDRD9, TOM1, RHPN1, PSTPIP2, MEFV, ZNF438, RBM48, S100A9, COQ2, DEFA1, EIF4G3, COPS3, C1orf226, HADHA, UBL5, TPM2, YIPF1, CSNK2A1, MKLN1, JAZF1, METTL15, TMX4, DKK3, MICU1, BAX, DYNLT1, GK5, BIN2, TBKBP1, DMTN, MAP2K6, G6PD, P2RX1, ALDH4A1, ROGDI, JAML, ZNF786, PLEKHB2, DNASE2, MICU3, C8orf88, GANC, TNK2, STIM2, LOXHD1, PPP1R15A, ARG2, ANAPC4, ZNF226, RECQL, ACHE, OAF, DCAF10, ALPL, YPEL5, SLC26A8, PROK2, FKBP9, TFE3, CNTRL, THOC1, TXNDC17, SPAST, LTF, SPC24, TAL1, ZNF816, OSBP2, PLIN3, MXI1, ENSA, BCAT1, OMA1, TBPL1, CEACAM6, SUB1, TSTD2, RTTN, GTPBP1, MFSD1, CDK17, RSU1, CCDC69, ANKRD13A, PGD, TIMP2, CAPZB, NSL1, CHMP1A, VPS13A, SIRPB1, POLR1D, GABARAPL2, TFDP1, TTC39C, COX7A2L, CHD3, RILP, NAP1L1, CEACAM8, PRDX2, MAU2, ATP6AP2, PPARG, STK26, SIGLEC5, CCT5, SLC16A6, KIF1B, SLC16A3, CAMP, DPCD, ACSL4, PCM1, UFD1, SIGLEC9, YIPF2, CAPN1, SLC1A5, HTRA3, H2AC17, TSPAN4, PI4KB, RABAC1, VAMP7, HEXB, DNAAF9, ZFP3, METTL9, GYPB, SUPT4H1, TCEANC2, CTSB, SDHC, BAG6, LMAN2, IDI1, NCLN, EXT1, CCDC82, CLU, PCBP2, UBE2G1, MAML3, MAP2K2, PCED1A, SEC61B, GPR141, FRMD8, TMEM117, TMEM167A, TTC39B, SSB, CAMKMT, TMEM50B, BNIP2, HBD, CAT, STXBP4, TMEM143, STARD3NL, MGAT4B, CD200R1, DNAJC2, IL11RA, TLN1, HDAC4, TLR8, CASD1, PSMD4, ANKRD36, ABHD8, LANCL1, GFOD2, TGFA, TDG, FFAR3, TMEM184B, BLVRB, PCBP1, HK3, SMIM5, GORASP2, B4GALT5, CD44, MANSC1, PADI2, TIPE2, SMOX, RBBP6, HP, CALCOCO1, CARF, RAP2B, ELF4, IRF2, PSMD6, PRR13, ATP11B, EDEM3, LRP10, HCLS1, FZD5, RNF10, POP7, BCKDK, GADD45A, SKIC3, XRCC1, LANCL3, TRAPPC14, CD82, TACSTD2, HDGF, SEPTIN5, CCSER2, PLXDC1, SLC40A1, IGF2BP2, MAPKAPK2, ANXA2R, TADA3, MCM8, MIA2, DNAJA2, ERLIN1, ARHGEF2, LENG8, NECAB2, MKS1, NUCB1, HSF1, CMTM7, ACVR1B, KIAA0586, PHF12, UBE2F, ADGRG3, RP2, GNAI2, KBTBD2, OSCAR, CYB5R4, RAD52, CRKL, ABCD2, EXOSC4, CLTB, PARP15, SLC30A1, FLAD1, CNEP1R1, CTDSP2, GRINA, UQCRC1, NRGN, FN3K, UGGT1, KLRD1, PPM1B, UBR7, MIGA1, PDGFD, BPGM, TC2N, CBFA2T3, ECSIT, MSANTD2, ZNHIT6, RIOK2, RFNG, S100A4, LOXL1, LIPN, DNM2, TOX, TET3, FURIN, BTAF1, NQO2, EPC1, ERMAP, FCGR1A, CTDSP1, FKBP1B, AP4E1, HGF, TKT, AMPH, SLC22A4, IFNGR1, RAB13, BRAF, SQSTM1, WDTC1, CADM4, UBQLN1, TLR3, NOC3L, MPP7, SLA, TMEM120A, ERI1, SCIN, NPL, VASP, RASA2, EPHA4, NACC2, CLSPN, FASTKD1, ZNF439, ACOX1, NT5M, SF3A3, RHD, PIK3CD, RENBP, SLC11A1, BASP1, TBXA2R, AHSP, NEURL4, MAPK14, STRN4, NRDC, HDAC8, ARF1, C19orf38, PGRMC2, AP5B1, PPP1R3E, FERMT3, MIMS2, ZNF202, CA6, DHRS7, FRAT1, S100P, UBE4B, SLC51A, KDM1A, ZNF746, ARMC7, MPLKIP, COG6, S100A6, IL18, CCDC136, LMTK2, CTNNA1, DNAJC3, VAV1, NLRX1, DDX59, TAB2, PYCR1, TMEM92, PROSER1, PRKAB1, SEC24D, HEMK2, PCSK6, SELPLG, SYVN1, PTPRJ, LRRFIP2, EGLN2, RGS10, SGTB, MAN1B1, SELENOK, WDFY3, TXNDC5, HK1, RPS6KA1, DVL3, POP5, MTRF1, PIGH, WDR35, KXD1, DEFA3, BRMS1, GAS7, STRADB, SIAH2, CCDC47, MSTO1, CCNDBP1, VNN2, TXN, CPLANE1, TSLIG3C, POLR2J, VILL, PIK3C2A, CEACAM1, ZNF227, CLTC, DSC2, MCC, CRNKL1, SH3PXD2B, BTN3A1, FGF13, BBC3, TBL1X, NT5DC2, MRPS25, MOB1B, PGS1, ATM, ADIPOR1, RGPD6, WAC, MELK, PHLDB2, TPD52L2, STOM, MCTP1, ARMH3, POFUT2, LUC7L, ATP11C, RHBDD2, FAM32A, ATP5MG, OSBPL5, TCN2, NXPE3, MKNK2, EFL1, GHITM, TMEM267, CREG1, MEX3C, CEBPD, MBOAT2, ANKRA2, SLC66A2, SNRNP70, CLEC4E, GID8, SRA1, MLST8, QPCT, COTL1, PPCS, ULK4, SWI5, FBXO11, ST6GALNAC6, IPMK, SAT1, HK2, TMEM67, HIGD2A, IGLL5, CDT1, CASK, ENO3, USP32, CDA, ROPN1L, KDM3A, TMEM150B, TMEM131, YJU2, PIERCE2, VIM, ZNF570, ZNF181, PIP4P2, GNA15, TVP23C, TMEM175, ECHDC3, SPRY2, EEA1, EDEM2, COPG1, ZNF787, CTNNAL1, ZNF682, AP2M1, CDC42EP3, EIF4H, FYB1, POLG2, KLC3, KCNH3, ACSL1, MED11, MYO10, PTGS1, IL10RA, DAAM2, LZIC, OTUD1, DDX56, RAC2, FCER1G, SMIM3, KIF3C, EXTL2, PDXK, BAP1, OSBPL8, ITGA9, WDR26, TIMM17B, PDCD10, CPEB4, CD177, ARRDC1, ACVR2A, MPP1, IL17RA, CACNB1, H3-3B, GET1, BAD, RASSF3, CAPN7, TWF2, GGTLC2, SULT1B1, THEM5, RALGAPA2, PRTN3, CNNM3, SCAF1, MPST, S100A12, LIMD2, POC1B, PDZK1IP1, TNNI2, MAOA, PRKCD, CHIT1, LSM10, EVL, ICAM3, GAPDH, HMGCR, DNASE1L1, PSMB3, DGAT2, RAP1B, TMT1A, FBXL5, DUSP23, STAMBP, KCNJ15, VOPP1, NDOR1, FDXR, UFL1, CTIF, AIG1, SDHD, ST6GALNAC4, SIK3, ANKRD33B, PLEK2, CD96, ARFGAP3, C1orf162, MYD88, EPHB4, ESRRA, XK, ZFAND3, TMEM38A, CARD19, IKZF3, NECAB1, APMAP, H2BC12, ANKRD46, IL23R, BAZ1A, NUDT9, CORO1C, HCK, ARHGEF17, PLIN5, SUCLA2, CD2, VDR, PSENEN, PRKCH, STMP1, SAP30L, GGH, ZBTB40, SPTSSA, MFF, RIC8B, CHP1, BLOC1S1, POLR2C, BIK, ZNF160, ABCD4, ZSWIM6, PSMD10, NBPF12, GGT1
